Paper: PMC11018308
Source: Rummagene, which extracts columns of genes from supplementary tables. Genes are given as human symbols even where the study used another organism, and not in the table's order.

Column: 41587_2023_1840_MOESM1_ESM.pdf-4-Target
Genes (7): CD46 ERBB2 GYPC ITGB1 MUC1 SPN TNFRSF8
